Paper: PMC4491366
Source: Rummagene, which extracts columns of genes from supplementary tables. Genes are given as human symbols even where the study used another organism, and not in the table's order.

Column: 223_2015_Article_9999.nxml--Gene
Caption: VILO™ cDNA Synthesis Kit (LifeTechnologies, Inchinnan, UK), with 0.1 μg of total RNA in **2**  Primers used in the real-time PCR assayYWHAZReverseCOX2CYR61IL-6OPGRANKLSOSTMEPE
Genes (8): TNFSF11, SOST, TNFRSF11B, YWHAZ, CCN1, MT-CO2, MEPE, IL6
